Paper: PMC8966196
Gene lists read by software from the paper's tables and supplementary files (Rummagene). Names were converted to human gene symbols, whatever the organism studied; row order is not kept.

Column: 12943_2022_1542_MOESM3_ESM.xlsx-Table_S5_PCa_LN_Metastasis_UP-Unnamed_2
Caption: Additional file 3. Supplementary Table 1. Genotyping Primers. Supplementary Table 2. Genotyping Protocols. Supplementary Table 3. RT-qPCR Primers. Supplementary Table 4. Geneset “PCa LN Metastasis UP”. Supplementary Table 5. Geneset “core SASP of PICS”
Genes (24): HDAC1, APP, APPBP2, STAT3, SMAD2, JUN, UBE2I, RB1, TP53, RACK1, HIPK3, FHL2, TLE5, IL6ST, CALM1, BRCA1, SMAD3, CALR, CAV1, ESR1, EGFR, MAGEA11, XRCC6, SMAD1

Column: 12943_2022_1542_MOESM3_ESM.xlsx-Table_S5_PCa_LN_Metastasis_UP-Unnamed_5
Genes (25): MAPK1, YWHAG, IDE, MYC, TRAF2, FLNA, SP1, NR5A1, TRAF6, REPS2, TRIM29, CCNE1, CCND1, SLC25A4, FOS, SRC, RANBP9, HLA-B, AKT1, GSK3B, PIAS4, SMARCA4, RAF1, PXN, KAT2B
